Paper: PMC10800055
Gene lists read by software from the paper's tables and supplementary files (Rummagene). Names were converted to human gene symbols, whatever the organism studied; row order is not kept.

Column: 13148_2023_Article_1611.nxml-Table_2-Gene
Genes (8): CD9, FLNC, HNF1A, LRIG1, SERPINE1, SLC9A3, TINAGL1, TLR5

Column: 13148_2023_Article_1611.nxml-Table_3-Gene
Genes (29): AACS, ABAT, ARHGDIB, BCL11A, BSG, CCDC81, CD9, CLPTM1L, CNIH2, ETHE1, FLNC, FMN2, GPT2, GRK5, HEYL, HNF1A, KCNK3, KLF4, LRIG1, MAML2, PBX1, PEG3, SCGN, SERPINE1, SLC9A3, TCIRG1, TINAGL1, TPO, WDR90

Column: 13148_2023_1611_MOESM2_ESM.docx-4-Gene_Symbol
Genes (17): CCHCR1, CTBP2, GRK5, LDHD, NHERF2, NOS1, NTRK1, SLC35H1, SLC43A2, SLC9A3, SYNPO, TEAD3, TLR5, TNFRSF1A, TRPM4, WIPI2, ZNF274

Column: 13148_2023_1611_MOESM2_ESM.docx-5-Gene_Symbol
Genes (28): ALOX15B, ATXN1, BDKRB1, CEACAM5, CHGA, CHST10, CXCR4, DNAJC1, FA2H, FAM174B, FGFBP1, GUCY2D, INSR, KCNA1, KCNJ2, KCNQ3, KLF4, LRIG1, NOB1, OR51E1, PHACTR3, RCAN3, SCG5, SLC24A3, SLC9B2, SYT8, TMEM45A, ZFP36

Column: 13148_2023_1611_MOESM2_ESM.docx-6-Gene
Genes (35): AACS, ABAT, ARHGDIB, BCL11A, BSG, CCDC81, CD9, CLPTM1L, CNIH2, DGKQ, EPAS1, ETHE1, FLNC, FMN2, FRMD4A, GAL3ST2, GPT2, GRK5, HEYL, HNF1A, KCNK3, KLF4, LRIG1, MAML2, PBX1, PEG3, SCGN, SERPINE1, SLC9A3, TCIRG1, TINAGL1, TLR5, TPO, TRPM4, WDR90

Column: 13148_2023_1611_MOESM2_ESM.docx-7-Gene
Genes (28): AACS, ABAT, ARHGDIB, BCL11A, BSG, CCDC81, CLPTM1L, CNIH2, DGKQ, EPAS1, ETHE1, FMN2, FRMD4A, GAL3ST2, GPT2, GRK5, HEYL, KCNK3, KLF4, MAML2, PBX1, PEG3, SCGN, TCIRG1, TINAGL1, TPO, TRPM4, WDR90

Column: 13148_2023_1611_MOESM2_ESM.docx-8-Gene
Genes (27): AACS, ABAT, ARHGDIB, BCL11A, BSG, CCDC81, CLPTM1L, CNIH2, DGKQ, EPAS1, ETHE1, FMN2, FRMD4A, GAL3ST2, GPT2, GRK5, HEYL, KCNK3, KLF4, PBX1, PEG3, SCGN, TCIRG1, TINAGL1, TPO, TRPM4, WDR90
